Paper: PMC13558064
Gene lists read by software from the paper's tables and supplementary files (Rummagene). Names were converted to human gene symbols, whatever the organism studied; row order is not kept.

Column: 41586_2026_10874_MOESM10_ESM.xlsx-Expression_of_cilium_genes-Unnamed_1
Genes (682): DNAH2 ARMC9 TSSK4 CEP295NL IFT172 RD3 ARL3 SPAG5 ATP1B1 TTLL5 STK36 CCDC42 CELSR3 DRD1 BBS4 DNAAF1 IFT52 CCDC178 ELMOD3 WDR54 PAFAH1B1 ATG16L1 CCDC120 NIN RILPL1 AKT1 IFT140 KIFAP3 GNAT2 RILP LAMA5 NEK1 SORD DNAH1 RO60 KLC3 GSN RAB28 CCSAP ATP6V1D LYZL6 PHYH RAB8A GUCY2D MAPT SPATA4 SPATA6L KIF3A CUL3 CEP290 DNAH5 TCHP VPS13A CFAP221 SPAG4 RAB3IP ABCA4 CDHR1 CDH23 SPACA5 PQBP1 CAV1 RPGRIP1L SPATA19 TMEM107 CETN3 CCDC57 TULP1 PRKACA SCLT1 TMEM216 TCTN1 ARL13A ANKS3 CCDC39 GNAT3 GRK3 KCNQ1 MERTK TBC1D21 TTLL3 CDK20 DRC7 AK1 CFAP74 DRC11 ENKUR TMEM138 FAM161B PDGFRA OPN3 TBC1D30 CFAP126 CDC14A CETN2 NEK4 GPR19 SLC22A14 MAP1B EHD2 GNB1 PDC TUB ACE SPATA7 CABS1 MKS1 BSG MNS1 TTC17 FLCN PMFBP1 KNCN CNTRL CDKL5 PPP3R2 CATSPERZ CEP350 GORAB CAMSAP2 ARR3 TOMM20 FFAR4 MYRIP WBP2NL FBXW8 SNAP29 TTLL8 KCTD10 CATSPERD SNTN CEP41 JHY CFAP36 EHD4 TMEM17 TBC1D7 CFAP70 CFAP263 MAP1A ONECUT1 RSPH6A CFAP20 DCTN1 RIBC2 RNF38 PFN4 ATP2B2 CATSPERT TUBB4B ABLIM1 ANO2 KIF5B DNAJB13 PLK4 VANGL2 RILPL2 OAZ3 CFAP52 PARVA DYNC2H1 VDAC3 TEKT4 TEKT2 DRC2 ATG7 RAPGEF4 SPEF1 PCM1 CAMSAP3 TTC8 DISC1 PDE4C DLD EFCAB9 SLC26A6 DNALI1 RPGRIP1 SLC25A31 AJM1 CFAP157 SHANK3 NPHP4 DRC4 ANKMY2 WWTR1 TTLL9 PSEN1 DRD2 MROH2B FBF1 GNGT1 CCT4 GFY NXNL1 ODF4 TUBG1 RRH PTGS1 RP1L1 RP2 IFT122 PDE6B TACR1 TEKT1 CFAP53 GRK2 ARL2BP ATP6V0D1 ADCY3 NOTCH1 GMNC KIF5A SPATC1L B9D2 DYNC1I2 RAB10 ARFGEF2 RAN CFAP45 LRRC43 PKD2 TRPV4 ARHGAP35 GALR3 CALM2 ENKD1 CNGA3 TULP2 CEP70 AGBL4 IQUB RSPH9 TTLL2 PIK3R4 SAXO6 CDK10 CRB1 PIP4K2A ADCY10 SSX2IP DRC8 CEP162 CPLANE1 TPPP2 DNAAF4 BBS9 PIN1 USH2A ABCC4 NUBP1 PRPH2 DNAAF3 GLI1 CCDC40 ADCY5 PDE1C INHA RHO CCP110 TACR3 SEPTIN6 TTC36 OPN1SW PRLHR TBC1D32 DRD5 TOGARAM2 CSNK1D MXRA8 PDE6G KIF24 UBXN10 GUCY2F RAC1 EHD1 SLC26A8 NEDD9 CTSH CEP126 PROM2 DCX WRAP73 BBOF1 MAP1LC3B PKM PRCD CLCN4 RSPH4A GLIPR1L1 WDR19 SPA17 UBE2B TSSK1B CEP78 SAXO2 GABARAP DYNLL1 PHLPP2 TSPEAR CFAP44 CEP104 RAB27A KIF27 EFHB NOTO IFT81 KIF9 CABCOCO1 CDC14B HYDIN PRKAR2B MORN5 ANXA1 CFAP184 IFT74 CCT8 ATXN10 CATSPERQ CATSPER3 LDHA SLC26A3 NEK8 SLIRP STARD10 SAG PJVK NME5 ERC1 EVC2 SPATA6 PKHD1 SMO EVC ROPN1 CFAP206 RDH11 CDC45 TCTN3 SHANK2 CEP170 CFAP300 KIF3B SSNA1 ADAM15 EHD3 MKKS SLC9C1 POC1B CFAP43 CPLANE2 CCDC34 ABLIM3 MEIG1 CBY1 CALM1 PEX6 RAB17 TBC1D31 EFHC2 CFAP100 PDZD7 GLIS2 TMEM80 HSPD1 CCDC13 DRC3 LRGUK NISCH CDKL1 ODF2L STRC DRC1 KIF5C PACRG EFCAB7 PKD2L1 TMEM232 CEP89 TOPORS PTPRK ATP2B4 NOTCH2 TACR2 CCDC68 FANK1 EXOC5 MLF1 ACTA2 CCDC32 HTR6 INTU GPR88 CEP128 IFT54 CFAP69 BBS1 CFAP58 DUSP23 PKD1 IMPG1 MARCKS DYNLL2 IFT22 AK8 CCDC38 CCDC66 WDR44 KISS1R ANKS6 CETN1 PFKM FLNA TUBA1A CEP19 HSP90AA1 ALMS1 DDX6 JADE1 LRRC56 SDCCAG8 MYO3B DNAAF5 AURKA LZTFL1 IFT80 GALNT11 TMEM218 SEPTIN9 BBS12 NUBP2 CBL QRFPR B9D1 TMEM231 GALR2 HNF1A CALM3 POC1A ROPN1L ONECUT2 RFX2 CASK SEPTIN4 P2RY1 FBXL13 SPAG8 MYO5A C2CD3 TAPT1 PRKACB TBATA CCR6 NUDCD3 LDHC SPAG17 CABYR TBX3 SCNN1A HIF1A DAAM1 DEFB1 FUZ NECTIN2 WHRN HYAL3 GPR161 GAS2L2 TAS2R4 CC2D2A TTLL4 DNAL4 YIF1B CCNO RTTN FHDC1 GLE1 GLI3 NAXE MYO7A SPAG1 APP MYOC ARL6 MARK4 CCDC88A MOSMO TSGA10 GUCA1B CFAP54 PLEKHB1 SLC9B2 CALCR TTC23 LYAR UNC119B RFX3 PPP3CC CEACAM1 DRC9 GPR157 ACE2 TEDC1 TPGS1 QRICH2 ABHD2 USP26 BBS10 IFT57 FSIP2 CCDC28B IFT27 CELSR2 CFAP65 ARL13B BBS2 PRICKLE1 NEDD1 PCARE GPR37L1 TEDC2 CATSPER4 EPS15 ATG14 DRC10 NPHP3 ATG5 TUBB4A CFAP47 DNAH8 CNGA1 TTBK2 ENTR1 EZR ARMC2 TUBD1 FLACC1 TXNDC15 CFAP97D1 CCDC61 IFT43 WDR35 IQCE DLG5 ALDOA ODF2 AMBRA1 TTLL11 IFT46 PDCL SPAG16 RSPH14 CEP131 FAM161A FSIP1 SNX10 CATSPERH VHL TTLL1 MAK PTPN23 CAPZB CFAP161 WDPCP E2F4 DNAI1 PTK2 TCTN2 TXNDC8 BBS5 CFAP298 CD52 NPY2R GLI2 TMEM237 CCDC181 RABEP2 PSMB4 TULP3 NPR2 ATP1A1 CEP83 SQSTM1 HDAC6 DZIP1 PDE1A TTC21B RSPH10B PGAM1 DNAL1 ASAP1 STX3 SUFU RCVRN TEKT3 AKAP3 IFT20 ULK4 ATP1A4 GRXCR1 CYLD GNAT1 ACTR2 FOXJ1 MAP4 SPACA9 PRKAR1A SPATA18 CFAP410 DRC5 AK2 ATMIN DNAI2 KCNF1 IFT38 ADGB ATP1B3 DYDC1 PCDH15 TTLL6 DYNC2LI1 ADGRV1 CCDC172 ARMC12 TTC21A KIF17 LCA5L UMOD LYZL4 STOML3 CSNK1A1 RSPH1 MAPRE1 CLTB AVIL GPR83 SEPTIN2 PTPDC1 VDAC2 MAPK15 MOK PDE6H WDR90 RP1 ZMYND10 IQCB1 MCHR1 SPEF2 CFAP73 CATSPERB KCNJ10 CPAP ACTR3 SLC24A4 RRP7A DNAAF2 CIB2 SPATA33 AGBL2 TTC29 CATSPER1 CEP250 MCIDAS PTCH1 SSTR3 RAP1A KIF2A CNGB3 BBS7 TTC12 RFX4 DNAH3 DZIP1L INPP5E TOGARAM1 GSTM5 TEKT5 ROM1 SPACA3 CROCC OCRL MAGI2

Column: 41586_2026_10874_MOESM10_ESM.xlsx-Change_in_expression-Unnamed_1
Genes (6): HSPD1 DRC11 PDE1A HSP90AA1 PDE1C PCDH15

Column: 41586_2026_10874_MOESM10_ESM.xlsx-Change_in_expression-Unnamed_9
Genes (8): HSPD1 PDE1A HSP90AA1 APP ABCC4 TUBA1A MAP1B PDE1C

Column: 41586_2026_10874_MOESM10_ESM.xlsx-Change_in_expression-Unnamed_13
Genes (26): PDGFRA RTTN PTPRK HSPD1 CCDC88A PDE1C PIP4K2A CCP110 ATP1B1 WDR44 PDE1A PSEN1 PCDH15 GLI2 SEPTIN4 CNTRL RAB3IP KCNQ1 TUBB4A TTLL11 PRKAR2B GSN DISC1 RAP1A ADCY5 WWTR1

Column: 41586_2026_10874_MOESM10_ESM.xlsx-Change_in_expression-Unnamed_17
Genes (55): HSP90AA1 SCLT1 TUB CCDC68 ARL3 SQSTM1 CATSPERT PHYH SDCCAG8 RAB17 MAP4 PRKAR2B AGBL4 FSIP2 PDE1C MAGI2 TSPEAR DYNLL2 MYO3B MAP1B SPATA6 BBS2 PDE1A TAPT1 ATG5 RFX3 SPAG16 WWTR1 SSX2IP ERC1 CFAP44 CCT4 SNX10 CUL3 CCP110 ATG16L1 ODF2L PPP3CC PTPDC1 PACRG ADGRV1 NIN GSN GLI3 ARMC2 HSPD1 CRB1 UBE2B TMEM232 CFAP47 ABCA4 APP MOSMO CALM2 DRC11

Column: 41586_2026_10874_MOESM10_ESM.xlsx-Change_in_expression-Unnamed_21
Genes (18): CFAP47 MYRIP GMNC MERTK SPAG1 CFAP73 SPAG17 CFAP54 FSIP1 SLC24A4 JHY CNGA3 CFAP43 CFAP157 CABCOCO1 TUBA1A TBX3 CFAP44

Column: 41586_2026_10874_MOESM11_ESM.xlsx-Expression_of_cilium_genes-Unnamed_1; 41586_2026_10874_MOESM11_ESM.xlsx-Change_in_expression-Unnamed_1
Genes (457): DRC9 RPGRIP1L PCDH15 FSIP1 PDE1A NECTIN2 MAK CCDC88A RABEP2 CDKL1 SPAG17 ADCY5 CCDC39 ANKS3 RP2 GRK3 STARD10 OCRL PHLPP2 PCM1 KIF9 CEP350 SPACA9 IQUB PKM ANKMY2 FLNA TTLL4 PLEKHB1 CEP78 TUBD1 TSGA10 MAGI2 IFT80 PFKM SUFU DYNLL2 FANK1 CFAP36 BBOF1 SLIRP TTC12 RFX2 EHD2 PPP3CC BBS5 TTLL1 AKAP3 DNAAF1 LDHA BBS7 DRC2 WDR44 PSEN1 HDAC6 SCLT1 ADGRV1 PHYH PAFAH1B1 EVC2 CCT8 TTC23 VDAC3 DLG5 CELSR2 IFT20 CLCN4 TOPORS CBL CCDC13 NEDD1 CALM2 SHANK2 TTC21B B9D1 CFAP263 CEP290 PRKAR1A LZTFL1 DNAAF5 SHANK3 ELMOD3 ADCY10 SPAG1 CSNK1D DYNLL1 FBF1 PACRG DNALI1 RAB8A TMEM138 SNAP29 RTTN VHL PIP4K2A CFAP70 TTC29 PTPRK ATP1A4 CCT4 ENKUR GLIS2 TBC1D30 NUBP2 ARFGEF2 DCTN1 CCDC61 GALNT11 SSNA1 KIF24 GLI3 ARMC9 ARL13B DNAAF4 VDAC2 SAXO6 TBC1D7 CNGB3 LRRC43 IFT38 ATG5 MAPRE1 CETN3 RABL2B MXRA8 KCNJ10 RFX4 DNAAF2 TMEM237 IFT140 BBS4 KIF5C LAMA5 TAS2R4 ALDOA SLC24A4 RAP1A EPS15 DZIP1 FSIP2 TMEM218 PKD1 E2F4 TOGARAM2 NOTCH2 CATSPERG SPATA7 USH2A CCDC66 KIF27 SPAG8 TBC1D32 EHD1 CCDC28B CFAP69 ACTA2 CCDC57 RABL2A PIK3R4 SNX10 ALMS1 GLE1 STK36 ODF2 TBC1D31 CEP126 BBS1 UBE2B NISCH RSPH1 PTCH1 SORD SLC9B2 WBP2NL EFHB IFT46 MKKS NEDD9 ARMC2 NPR2 DRC1 AK8 CAMSAP3 CDC14A PTK2 ULK4 DNAI1 RSPH14 DCDC2 PDE6B TPGS1 BBS9 DRC4 MKS1 RAB3IP KIF5B RAN SPEF2 TOGARAM1 FLCN RAPGEF4 ATP2B2 OPN3 TUBB4B TXNDC15 TTLL11 DNAH5 INPP5E CDH23 EVC ATG14 YIF1B CEP41 TTC17 RAC1 GRK2 FBXW8 PIN1 KIAA0586 DRC3 CDC14B ATP6V1D CC2D2A ABLIM1 RP1 ASAP1 SPAG16 SPATA6L SQSTM1 P2RY1 IFT54 AK1 KIF3A NEK1 TTC21A PEX6 FBXL13 VANGL2 PTPN23 ODF2L ATP1B3 ARL2BP CEP70 IFT172 GSTM3 TTBK2 RAB28 RRP7A ATG7 TMEM216 MERTK EZR BSG CTSH CEP128 CPAP ATP6V0D1 ABLIM3 ATXN10 BBS10 CDKL5 RAB10 IQCB1 TTLL9 MLF1 PRKAR2B WHRN DYNC1I2 CCDC181 QRICH2 SMO CBY1 PGAM1 GUCA1B HIF1A DNAL1 CCP110 RDH11 PSMB4 WWTR1 CALM3 ACTR3 CNTRL MAPT IFT81 DRC8 RSPH3 GPR37L1 PRKACA CATSPERT ARHGAP35 IFT57 GORAB CFAP54 CYLD AK2 ATMIN CAPZB SAXO2 CFAP44 CEP170 KIF3B WDR90 IFT74 CDK20 WDPCP DZIP1L BBS2 DISC1 CFAP221 DRC11 GLI2 KCTD10 ATP1A1 TMEM232 ERC1 RRH CASK RFX3 LYAR CEP104 TCTN2 TUB RNF38 ABCC4 TTC8 JADE1 INHA EFCAB7 NEK8 DYNC2LI1 TMEM231 VPS13A RILPL1 TOMM20 CCDC120 SPA17 UNC119B NEK4 CALM1 CDK10 IFT27 MARK4 LRGUK ZNF423 EHD4 IFT43 FAM161B SDCCAG8 DRC10 MAP1A MAP4 HSPD1 WDR35 TMEM107 FAM149B1 NUDCD3 CEP83 TULP3 MOK MYRIP GPR161 GSN SLC26A3 TAPT1 EXOC5 AGBL2 INTU ARL3 ROM1 ABHD2 APP CUL3 ANKS6 CRB1 PQBP1 MAP1B CLTB LCA5L HSP90AA1 IFT52 IFT22 CFAP52 ATP2B4 POC1B ADAM15 TUBA1A CCDC34 NME5 PRKACB PARVA ARL6 CCDC40 PDE1C SPATA6 HYDIN EFHC2 ATP1B1 CFAP100 AKT1 CATSPERE MARCKS AMBRA1 NIN GLIPR1L1 CFAP43 CEP162 ACTR2 DYNC2H1 TTLL3 FAM161A WDR19 NUBP1 CFAP20 MNS1 ATG16L1 CEP89 AGBL4 TCTN1 CSNK1A1 MYO5A DNAH1 GPR19 GNB1 PTPDC1 DLD PKD2 SLC26A6 DAAM1 KCNQ1 PDCL NPHP3 FUZ RILPL2 IFT122 CROCC CFAP58 ADCY3 SSX2IP KIF5A CEP250 TMEM80 NPHP4 TCTN3 KIFAP3 CCSAP CEP131 ENKD1 NOTCH1 KIF2A CAMSAP2 C2CD3 DDX6 WRAP73 RAB27A TEKT1 AVIL
